Paper: PMC5355318
Source: Rummagene, which extracts columns of genes from supplementary tables. Genes are given as human symbols even where the study used another organism, and not in the table's order.

Column: oncotarget-08-11963-s005.xlsx-Sheet0-Unnamed_2
Caption: group was incubated on a larger array containing about twice the number of antibodies (**Supplementary Table 4**)
Genes (883): LUM, SCGB2A1, BNIP3, CKS2, CDH13, ABCB1, CCN1, OGG1, IFNG, IDO1, LAT2, FH, IMPDH2, HNRNPC, PTP4A2, BRPF3, HOXB7, LIG3, TGFB2, MAPK12, CACYBP, IL1B, SPARC, RHOA, DNAH17, SEMA7A, EEF1A1, CD47, GRB10, GMNN, RPS5, ANLN, MAPK4, VEGFA, MARK4, SMAD3, CHL1, ATP5MC2, CD3G, CNN2, BRINP1, IGFBP1, RPL29, ST14, PAPOLA, RPL6, RPS6KA2, BDNF, BIRC7, FSCN1, CHN1, CD84, TM4SF4, EPHB3, SH2D2A, MUC6, TSPAN16, AQP1, AMY2B, TMED2, IL2RG, EPHA3, MMP10, RCC1, BCL2, SERPINE1, LAMP2, FPR1, LYZ, SLC3A2, BRAF, GNAI3, DKK3, IL2RB, S100A2, CD63, GCA, CLDN7, HSPA2, KDR, CDK1, CXCL8, CAV3, EZR, TG, USP15, NCAM1, NOS2, UBXN4, UBE2C, CCT7, TMPO, EEF1B2, MMP3, CLDN4, CSTB, ZNF385A, CTTN, PGF, CD3E, CTNNB1, PI3, PABPC1, CDKN3, KRAS, IGF1, TNFRSF8, MAD2L1, PAPPA, FLOT1, MKNK1, CFTR, IL4, AMFR, THAP1, SOCS1, UBE2A, CEACAM8, UBE2W, SGSM3, HLA-DMB, ENO1, DCN, WEE1, MUC3A, IGF1R, CSF2RB, BLOC1S5, EDNRB, PRDX4, ITGAM, UBE2D4, IGFBP2, RRP8, NME1, CDC25C, ID1, SORL1, UBE2S, SYP, RWDD2A, PNMT, S1PR1, CSF2, IL18, CD27, CD44, TGFBR2, DHX40, CR2, GGT7, CXCL9, ITGA6, IGFBP4, CD22, THBS2, SHD, ITGAV, MMP2, TRIP13, CYP3A5, IFITM1, MTA2, PRTN3, FUS, ETNK2, CD36, CSF2RA, ZNF593, CEACAM6, TATDN3, ALB, KIF2C, CD70, PLEC, PIGC, NECTIN1, MPHOSPH10, ST6GALNAC6, PRORP, SLC66A2, CD59, CTNNBL1, FSCN3, VRK1, CD58, NCOR2, BCAS1, ACTB, GRN, UCHL1, SON, SEC16A, PLK2, PTMS, SGCA, NPPB, MYC, DKK2, SH2D1B, BSG, ICAM2, IL2, CLDN16, ALDH9A1, PSMD4, CCNA2, NR4A1, HMMR, CCL4, CDC34, RAB1A, TP73, CDC20, UBE2D2, EBAG9, PTGIR, CHKA, SF3B4, CD28, POU5F1, UBE2E3, LCN2, CD8A, GBP1, IGFBP5, IRS2, RAD51C, CLDN10, SLC17A1, DKK1, CD38, GRIN2C, LCP1, CCR5, GSTM4, ITGAE, KRT4, TAF4, ERBB2, SLC7A5, NFKB1, AURKB, UBE2E2, OTUB1, CHST4, TP53, ACTG1, GSTM2, APC, PTGS1, RPL8, CD14, IL3RA, RBM42, UBE2L6, CBX3, SFRP1, TGFB1, TMPRSS4, RAD52, TDP2, RANBP2, GMFG, SELE, HSPD1, MET, MED27, CCN2, AKR1C3, KIF23, PIGK, CAV1, TJP2, CA2, BCL2L1, MOXD1, POU2F1, CKB, CD52, NBR1, EDNRA, NTF4, MX2, PAK5, CMC1, SFRP2, HSF1, PMAIP1, PTK2, TNFSF13, SLC16A6, KLF8, IFT57, RPL10, MPST, FLT1, CYP1B1, EIF2B1, CR1, IL32, CHP2, UBE2D3, RPL7, PSMB4, CD80, ARHGAP6, HMGB2, BGN, GGT1, POLR2E, ZNF124, PRNP, LAMTOR1, RAD17, IL6R, KLK3, XPO1, SDC1, GJB2, CDKN1A, ZFAND6, RAC1, BEX3, CD46, CUL2, PTPN6, TGFA, PIM1, MMP7, CD302, CANX, MMP12, RPSA, DAPK1, HSD17B8, ERBB3, BAK1, CEACAM5, TNF, SLC29A1, MLH1, GSN, CRYAB, THBS1, CD6, FOLR1, ZC3H13, RPS3, CSTA, TAX1BP3, TSG101, IGF2R, AGR2, RASSF1, PSMF1, HSBP1, MAPK3, VEGFB, EIF3B, DLG1, CD3D, PTPN14, TIMP2, MYBL2, BAX, CCL7, RPL27A, S100A7, CD55, MAPK14, APEX1, PKM, CDKN1C, IRF2, ITGB2, TRIM22, ISOC2, SLC16A3, MAN2C1, RPL9, UBE2E1, MUC1, IFNA2, MALL, DDX17, FASN, FSCN2, NEDD4, GRIA1, ADGRE5, MADCAM1, FGF1, MAGEA4, HMGN2, PTPRS, PIR, CDK4, RPL18, RP9, CAV2, RBM3, SPINT2, ID2, TGFBI, ICAM3, PRKDC, KRT15, CYCS, MAPK8, ITGA5, ARL6IP5, NUP88, ANPEP, CADM1, N4BP2L1, FN1, AREG, CHGA, JUN, ADCYAP1, ITGB1, PDLIM1, GJA4, ARVCF, KLRG1, TSPAN12, L1CAM, ICAM1, TEK, HSP90B1, ATP5PD, CD79A, AKT1, HNRNPR, TIMP3, MAPK1, KRT18, GP1BA, IL6, CYP11A1, WSB1, GEM, AIF1, VIM, RIN1, UBE2J1, AP4B1, PAK1, ITGA2B, RPLP0, MUC2, ACTN2, MS4A1, FANCC, VDR, APBA1, EIF2S1, HOXA9, IFIT2, LMNA, HMGA1, AKTIP, HSH2D, SLC19A1, SULT1E1, IL12A, BUB1, URM1, EDN1, MUC17, LIFR, IGF2BP3, KRT6B, PRIM1, CD37, CD33, MSN, FAF1, TACSTD2, ODC1, YEATS2, IGFBP3, BPI, GPX4, FABP5, RPL3, IL1A, SYMPK, ASNS, MUC5B, PTPN22, RPL30, PHB1, CD72, EP300, MTHFR, PTPRJ, GAS1, PPP2R5D, NUSAP1, CASP9, NRAS, EIF3I, BRCA1, MAGEA8, IGFBP7, PTPRCAP, CGRRF1, BCL2L2, MYD88, PRELID3B, TNFSF14, CASR, HSPA1L, TGM2, S100A8, FAS, GCHFR, RFC3, MTOR, IGF2BP2, TMEM54, IMPDH1, ANXA2, ZBTB22, TCEA1, RHBDF1, CD4, FLNA, YWHAE, CENPF, AQP6, GFAP, BCL3, CEACAM1, CDC25B, TNFRSF10C, HLA-C, FASTK, TOP1, PTGS2, OVGP1, IL1R2, ETS1, SMARCA4, RARB, MAP1LC3B, CD9, VCAM1, ATM, ITGB4, NME2, PTPRC, MSLN, SOX17, PPP1R12B, SP1, HSPB1, ATF3, PIGT, TAT, GRB2, CXCR5, CLU, ENG, FOS, SNCG, HNRNPM, TUBA4A, TIMP1, FGF2, CDKN2B, VIL1, CDKN2A, PRDM1, MPZL2, BATF2, CD24, TEP1, TIA1, TNFSF10, PTK6, MIF, CD1A, SERPINB5, KPNB1, SLC37A4, CD19, ITGA1, AKAP12, KLHL12, LGALS4, SELL, MDH1, CD40, SOD1, TNS3, GCLM, COL15A1, INS, ABCG2, LEP, DDAH2, IGFBP6, KRT19, SPN, PRKCG, TTR, PLK1, DYNC1I2, UNC93B1, TFRC, CDC42, NEK2, TNFAIP6, CD86, EGFR, ANXA1, GSTM1, KLF4, SYNGR2, NPY1R, KDM5A, TAF12, MME, IGF2, S100A6, ITFG1, CDK5RAP3, SELP, PGAM5, E2F1, CTPS1, RPN2, ATP6V1F, AIFM1, CA8, TIAL1, MMP13, CASP2, CCL11, APH1A, YWHAB, CCNG1, AFDN, APCS, RUSF1, TSPAN1, FRAT1, CHST5, GRAMD1A, CRLF2, SPATS2L, HLA-DPB1, ACTA1, PAX2, APOC2, SELPLG, UBE2D1, CD2, C2CD4B, RPL7A, INPP5D, UCHL5, UBE2T, PLAUR, SPP1, NAA50, PARP1, IFNGR1, CASP3, UXS1, TPMT, CDH1, CLIC1, HMGB1, AOX1, ADAM9, ENO2, PAK2, MYH11, GYPA, CHEK1, PSAT1, RUNX3, UBE2B, CYP3A7, CACNA1G, GNPDA1, BID, GJB1, GPX1, MMP1, CKAP2, SMAD4, NUB1, TPT1, GNAS, CYP4B1, MBD1, CALB1, HERPUD1, FYN, IFI6, IFITM2, MTA1, HMCES, TNS1, NEUROD6, KPNA2, CFLAR, SERPINE2, CD177, KRT8, PCGF2, DHRS2, HNF1A, PCNA, ID3, MXD4, TNFRSF9, MAGED2, CCL3, CCR7, ITGA4, FGF7, RPS15, ITGAX, PDCD2, RPS19, CAT, MLPH, KRT17, FABP2, ITCH, WHR1, DDX39B, RHOC, HOXA13, SFN, ARHGAP1, GSS, CD53, TYMS, MCM5, RRAGC, ACSL1, DAB2, CRP, SNX3, RXRA, ENC1, OLFM4, CD7, TNFRSF10B, CD81, FRZB, MYCN, F13B, MCAT, MXD1, TPM2, GSTP1, AKT3, CCDC88A, ZNF345, UBE2N, MS4A2, TCF25, PATJ, GRPR, IL15, IGH, ACTN1, ZEB1, ACHE, PPARGC1A, CYP2C8, JAM2, SRSF11, CD69, S100A4, SYK, IL10, PTEN, NUCLEOLIN, ECT2, CD5, SREBF1, NFKB2, CD99, SPRR2A, TRAF4, ITGAL, EPCAM, DLX4, STAMBP, POLR2C, CCL5, KRT14, TXNRD1, CD48, SUPT6H, SMAD2, TRAPPC11, SSTR4, EIF2AK4, GRP, OCLN, DDIT3, TP63, SERPINA1, RPL10A, MMP26, HNRNPF, FCER2, H3-4, ISOC1, IL7, HNRNPA1, ECHS1, GAS6, PPP1R15B, SLC35A2, IL1RN, PTPN1, PLAT, MMP11, S100A9, TOP2A, HOXC11, CTSD, ZG16, NUPR1, CASP10, HSPA8, FAP, PECAM1, PRDX2, EPHB4, N4BP2L2, THOC1, C1QC, MAPK9, SF3B3, MGMT, ACTA2, CASP8, TNFAIP3, ARID4A, TM9SF2, PLCG2, IGF2BP1, ZBTB17, PDIA6, POU2F2, DLG2, RRM2, GPM6B, CAD, HLA-A, CALR, CD34, IFI27, CD74, RPS2, NCOR1, SERGEF, LHFPL2, IL2RA, CCNB1, GLO1, GATA4, TF, SEC13, FABP1, F3, MAPK10, ZDHHC6, ITGB3, ETS2, FCER1A

Column: oncotarget-08-11963-s002.xlsx-Suppl_Tab1-Supplementary_Tab_1_List_of_targets_bound_by_the_antibodies_used_in_the_production_of_the_small_antibody_microarray
Caption: was performed with an antibody microarray targeting 735 proteins (for a complete list see **Supplementary Table 1**)
Genes (699): TNFAIP3, RWDD2A, THBS3, TNFSF14, LMNB1, FUS, CCN1, MAGED2, LMNA, HSPA1L, DDX17, ZC3H13, TEP1, SMAD3, FRZB, LAMTOR1, MPST, MAD2L1, AGR2, IGFBP2, UXS1, KLF5, RPL8, EDN1, RAB1A, TGFB1, NR4A1, KRT15, CCNB1, TAF4, RPL18, IL2RG, N4BP2L2, ENO1, PLAUR, GJB2, EIF3B, PRELID3B, ADCYAP1, BRCA1, IL1R2, IFT57, GPX4, TNFRSF13C, CYP3A5, PTK2, FANCC, AKT1, RUNX1T1, CKAP2, AREG, TCEA1, IFNA13, IL12A, PIGT, MAPK8, SORL1, SNX3, AHCYL1, ACHE, ANXA2, CCN2, RUSF1, POLR2E, SPN, MLH3, HERPUD1, EEF1B2, MXD4, EPHA3, ETS2, TIE1, IGFBP3, NUCLEOLIN, CAD, FGF2, RBM42, CD27, POLR2C, SFN, HOXA13, AKR1C3, HSPA8, TAT, IL2, DKK1, SERPINE2, SF3B3, KLK3, ERBB2, RANBP2, ITGB3, PIM1, SFRP2, KRT19, LYZ, LIG3, SFRP1, CASR, CTSD, CD81, KDR, NPY1R, ATP6AP1, LEP, CD72, VEGFC, RPS2, GRIN2C, CAV2, CXCL9, YBX1, DHX40, TOP2A, NUPR1, KLHL12, HNRNPC, PSMB4, MMP2, EWSR1, KRT17, MRPL3, TNFSF10, TP53, ANLN, CA2, NEUROD6, LUM, GPM6B, CASP3, WDR1, NUB1, PAPOLA, CLDN10, ST14, KDM5A, SYNGR2, TNFSF13, LAMP2, PIGC, PI3, MTHFR, C1QC, SMAD2, TP63, CCT2, MLH1, RB1, IL6, TGFA, HPRT1, TIMP2, MPZL2, MX2, WSB1, EIF3I, MMP10, CLDN4, ICAM2, CD46, NME2, NFKB2, CCT4, EZR, RPL30, HMGN2, SERPINE1, CYP11A1, GJA4, TFPI2, CDC25B, UNC93B1, SEPHS1, WNT2B, SREBF1, ARID4A, ARVCF, F13B, IL2RB, RPL10, KPNA2, EIF2AK4, TRAF4, SPARC, SYP, CDKN1C, THBS1, LTA, SSTR4, MED27, EIF2S1, RAD52, PYCR1, FASTK, RPS15, MAPK9, TRIP13, SOX9, FRAT1, ALB, RRAGC, CCT7, CASP10, S100A4, FN1, GRP, ARHGAP6, GAS6, TPMT, SPINT2, CTTN, GRN, RAD51C, TGFB2, VEGFA, NAA50, CYP3A7, SORBS3, LDHB, KRT4, APEX1, POU2F2, RASSF1, FABP1, CEACAM6, GBP1, JAM2, FCER1A, SLC29A1, HOXC11, SOD1, GSN, UBC, KLF4, CYP2C8, MXD1, OCLN, VIL1, GRB10, GSTM3, PELO, GAS1, VEGFB, MMP13, DAPK1, TSPAN6, ABCB1, MSR1, HSBP1, MYD88, LCN2, POU5F1, MUC1, TNFAIP6, SMARCA4, KLF8, PAK5, ICAM1, ATP6V1F, HOXB7, OVGP1, HNRNPF, RBM3, IL13, IL10, MAMDC2, MMP9, PKM, DNAH17, APP, MTOR, AMY2B, ENO2, CCL5, MMP7, ARL6IP5, IL32, PCBD1, GATA4, BLOC1S5, TAF12, KIF23, CBX3, GMFG, HNRNPA1, CDKN2A, CTSB, HLA-DMB, ITGB4, HMMR, MGMT, CDKN2B, KRT6B, CASP8, CCNA2, IFI6, MPP3, NOS2, MLPH, PLK2, CHL1, IRF2, SLK, GAPDH, DCN, SLC16A6, CD44, HSPA2, IFIT2, COL15A1, AOX1, MXI1, ZDHHC6, ST6GALNAC6, BCL2L2, GRPR, CADM1, TM9SF2, BEX3, BCL3, PTEN, AMFR, HMGB2, BAX, LMAN2, CENPF, CFLAR, RPS19, PDCD2, BHLHE40, TNPO3, TIMP3, TIA1, CHST5, PAK1, EDNRA, MMP3, MMP11, AURKB, PGF, RPL7, TRIM22, TMEM54, C2, RPL27A, RUNX3, TSPAN1, RRM2, IFITM2, MPHOSPH10, MAN2C1, DAB2, ISOC1, HSP90B1, CD59, CSF2, PMAIP1, EPCAM, LIFR, VDR, MAPK12, TNFRSF10A, IFNGR1, NBR1, ASNS, RPN2, CYP1B1, MAP1LC3B, FOLR1, CSF2RB, ZBTB22, KRT8, CNN2, NFKB1, GCHFR, RAC1, SPP1, CASP9, GNPDA1, CXCR5, GRAMD1A, AFDN, RPL18A, RAB5B, CYP2D6, MYCN, VIM, TGFBI, CUL2, RARB, SPATS2L, GSTP1, TJP2, RPL7A, CLDN16, FLT1, NECTIN1, CLU, EP300, CFTR, ODC1, DKK2, HSPA1B, NFATC4, MAGEA8, ATP5MC2, YEATS2, MMP14, PHB1, NEK2, SP1, HMCES, GJB1, CDC20, CMC1, XPO1, FUBP1, DHRS2, EIF4B, CCL4, IGF2BP3, SELL, PLAU, THBS2, PLCG2, SLC35A2, MYBL2, DLX4, CEACAM1, IRS2, PTGS2, PDIA6, MET, KRT18, TSPAN12, MAGED4B, GABRB1, RPL3, RPL29, PRIM1, PRDM1, BGN, UBXN4, F3, SMAD4, S100A7, ACTG1, BRPF3, MAPK3, ITFG1, PCNA, HMGA1, IL1B, IGF1, PTMS, IGF2, ID3, SYK, MADCAM1, ZNF385A, TNFRSF10D, TYMS, ERBB3, ABCG2, GJA1, SLC16A3, FOS, MOXD1, SELE, TM4SF4, IL6R, KRT14, IL4, ACTB, MME, TG, BID, SF3B4, DDAH2, EGFR, CDC25C, CAV1, TNFRSF10C, RPS5, CCNG1, RIN1, MAPK4, SOCS1, IFNG, VTN, RRP8, PCGF2, MIF, FGF1, ACTN1, SLC17A1, AP4B1, PLK1, PLEC, IMPDH2, ECHS1, CLDN3, CDH13, TP73, AKAP12, TSG101, FLNA, DKK3, FAS, TSPAN16, HLA-C, BCAS1, MAPK10, TMPRSS4, MTA1, RP9, ENC1, APC, DDIT3, TCF25, RPLP0, CCL11, CXCL10, MUC6, INS, SLC66A2, TPM2, PRDX2, AIFM1, HSP90AA1, KPNB1, PRNP, S100A9, IL1A, TNF, RPSA, ID1, CGRRF1, ZNF593, ZNF658, CYCS, IRF7, PRKCG, SERGEF, BRAF, NUSAP1, PSMF1, CDH1, S100A6, SYMPK, ALDH9A1, SLC19A1, MALL, NCOR2, GCA, PABPC1, LCP1, GSS, ARHGAP1, EDNRB, GPX1, HNRNPM, CKB, BCL2A1, FAP, RCC1, SELENOF, SPRR2A, MUC2, PTGIR, CD84, FGF7, TXNRD1, SLC7A5, AQP6, CCR7, OLFM4, L1CAM, S100A8, IL1RN, MMP12, BNIP3, SEC13, EEF1G, E2F1, TUBB, SOS2, CDK5RAP3, KLK11, CXCL8, BAK1, MUC3A, BUB1, HSD17B8, SGCA, SCGB2A1, TNFRSF10B, ZG16, BPI, CYP4B1, SLC37A4, HNRNPR, CS, APCS, VCAM1, N4BP2L1, TRIM21, FPR1, EGF, FLOT1, TIMP1, RHOA, MMP1, IFITM1, IL15, POU2F1, ID2, TRMO, EIF2B1, SERPINB5, SDHB, TNFRSF21, S100P, ZNF124, RPL6, TSPAN8, CTPS1, GRB2, NUP88, ADAM9, TMED2, PNISR, CRP, SGSM3, CALR, CACNA1G, SDC1, INPP5D, THOC1, CDC5L, ISOC2, ATP5PD, CAV3, CDC34, PTPRCAP, TACSTD2, CLDN1, C2CD4B, ZBTB17, RPL10A, CLDN7, TGFBR2, SRSF11, APBA1, ZKSCAN1, PAX2, HOXA9, CTRB1, CEACAM5, IGFBP1, CKS2, PLAT, SEC16A, IL5, AKTIP, IFI27, MTA2, CDKN3, DYNC1I2, CDKN1A, TIAL1, S1PR1, EEF1A1, HSF1, EPHB3, TPT1, NPPB, IMPDH1, MCM5, TMOD3, BCL2, MS4A2, CHST4, CAT, PIR, RPS3, MYH11, MARK4, UBE2B, HMGB1, PPM1J, ZNF345, CANX, PRORP, AQP1, TF, CDK4, PAK2, WHR1

Column: oncotarget-08-11963-s006.xlsx-Sheet0-Supplementary_Tab_5_The_serum_proteome_profile_of_PDAC_patients_training_set_as_compared_to_healthy_controls
Caption: were found to be differentially abundant in serum of PDAC patients and healthy donors (**Supplementary Tables 5**)
Genes (400): ISOC2, CAV2, GRIN2C, TIMP2, KRT4, IFIT2, JUN, RWDD2A, KIF23, IFNG, MX2, UXS1, TRIP13, PYCR1, IGF2, BCL2, HNRNPR, MME, ID1, SYNGR2, SLK, MADCAM1, RUSF1, MUC6, RPS19, CXCL10, RPL7, IL12A, TNFSF14, CCNA2, SGCA, FANCC, CLDN3, PAPOLA, FLNA, KPNA2, NUB1, CLDN16, SERPINE1, ZBTB17, ARHGAP1, GBP1, PIR, CFLAR, UNC93B1, HERPUD1, WDR1, TIA1, FGF2, AMY2B, AURKB, TIMP1, TXNRD1, ID3, GSTP1, SOCS1, HLA-DMB, TSPAN8, HSPA8, IL1A, MAPK10, LYZ, CLU, S1PR1, HNRNPA1, HSPA2, ATP5MC2, TM9SF2, NFKB1, IRF2, AKT1, ACTN1, MYH11, FCER1A, DYNC1I2, BHLHE40, LCP1, CKS2, RXRA, IFI6, CRP, EP300, XK, BCAS1, CD27, ST14, KLHL12, HMGB1, RPL7A, SERGEF, C2, TGFB1, TP73, AHCYL1, CDKN2B, RPL30, RPL8, SYK, CDKN2A, NCOR2, TRIM21, MYD88, CDKN3, BRPF3, DDIT3, HNRNPF, CASP3, TAF12, POU2F1, AP4B1, GRPR, CDC20, ODC1, CBX3, RCC1, MPP3, BRCA1, MUC5B, SEPHS1, C1QC, OCLN, SEC13, ALB, ECHS1, IL1RN, RPL18, EWSR1, SLC35A2, TRAF4, KLF4, BPI, TFPI2, SYP, CYP1B1, NUP88, CCL11, PRIM1, LMAN2, EPHB3, KRT8, MTA2, ISOC1, RASSF1, PRNP, IL6, YEATS2, RPL18A, DAB2, MAPK4, NOS2, MRPL3, IL2RG, CS, CEACAM6, IRS2, MMP1, ZNF658, BCL2A1, GAS6, IL10, MTOR, ARVCF, CDK5RAP3, FLT1, MS4A2, HMMR, BCL3, SORBS3, MAGEA8, IL4, YBX1, CD59, DAPK1, INS, VIM, SOS2, MARK4, RAC1, MED27, CFTR, RPS5, NUPR1, TGFA, HOXC11, TOP2A, TRMO, CD84, RRM2, TNF, L1CAM, MLH3, SMAD4, PLAUR, MTHFR, CTSD, CUL2, CLDN1, BUB1, DKK3, CLDN4, JAM2, TM4SF4, PIGT, IRF7, NEUROD6, POLR2C, BIRC5, EPHA3, HPRT1, ALDH9A1, PLEC, CCNB1, CYP11A1, IL13, MAGED2, MAP1LC3B, MMP7, PLAU, INPP5D, ACTG1, SLC66A2, APBA1, MALL, KLK3, ID2, TNFRSF10D, PHB1, ICAM1, AQP6, RPL27A, SLC17A1, RPS3, MSR1, ARID4A, PLK1, TG, TGFB2, BRAF, CD81, PLCG2, RPN2, ENO1, DKK1, NME2, TNFSF13, POU2F2, URM1, GRB10, GJA1, PAK1, RAB1A, CTRB1, MMP11, GSS, CKAP2, CYP3A7, ENC1, PABPC1, HMGB2, TRIM22, CXCL8, EEF1A1, ERBB2, SF3B4, TUBB, TCEA1, FASTK, COL15A1, MMP3, PNISR, AKR1C3, TSPAN16, POU5F1, MPHOSPH10, SELL, CASP9, TMEM54, CDKN1A, IL6R, CKB, FUBP1, PDIA6, MLH1, RP9, MET, SERPINB5, AKTIP, FRAT1, GRN, PDCD2, CDC25B, CDK1, MXD1, RPS2, ABCB1, AOX1, CENPF, CHL1, SMAD3, NR4A1, CCL5, BID, CXCR5, PAX2, GNPDA1, RPL10A, ENO2, TNFRSF10B, E2F1, TMOD3, FOS, IMPDH1, IGF2BP3, EDNRB, RRAGC, HSBP1, CD72, LGALS4, RPL29, RAB5B, IGF1, AGR2, WSB1, MUC3A, GPX4, IL1B, SOD1, CYP4B1, BGN, GSN, BAK1, NUSAP1, SSTR4, CEACAM1, SLC16A6, CASP8, ZNF593, ACTB, APC, DHRS2, BNIP3, VEGFC, CYCS, CMC1, IL2RB, SOX17, PRDX2, C2CD4B, S100A8, ITFG1, IL2, CYP3A5, PLK2, FGF1, S100A6, BAX, AKT3, FAP, GSTM3, OLFM4, IGFBP2, VCAM1, RB1, CAD, UBE2B, ZG16, MAD2L1, SEC16A, TP63, FRZB, CSF2RB, IMPDH2, LY6K, HSD17B8, MMP14, TNFAIP3, LTA, MAN2C1, CYP2C8, SNX3, CDC5L, FPR1, ERBB3, PRKCG, PAK5, SPARC, EIF2B1, CCT7, SREBF1, MIF, PIGC, WHR1, PTK2, GAPDH, SERPINE2, HSP90B1, TPMT, FN1, TF, DDX17

Column: oncotarget-08-11963-s006.xlsx-Sheet0-Unnamed_5
Caption: were found to be differentially abundant in serum of PDAC patients and healthy donors (**Supplementary Tables 5**)
Genes (400): ODC1, LY6K, IGF2BP3, TNFRSF10B, CASP8, IGFBP2, ALB, GJA1, TNFAIP3, TIMP2, TFPI2, KIF23, FRZB, C1QC, FAP, MLH3, POU2F2, NUSAP1, SYP, RPS2, PDIA6, UBE2B, AQP6, KPNA2, APC, MUC6, EEF1A1, PLEC, ERBB2, GRB10, TRIP13, TRIM22, CCL5, PDCD2, PIGC, ABCB1, SYNGR2, CASP9, PLCG2, SERGEF, DAPK1, TNFRSF10D, CYCS, TNF, MAPK4, PIGT, MSR1, GPX4, PIR, FLT1, RPL7A, RAB1A, CXCL8, SGCA, CD84, MME, HERPUD1, BAK1, SELL, CHL1, CDKN3, IRS2, MAGEA8, CD59, MS4A2, CTSD, MPP3, IL1B, AKR1C3, IMPDH2, SLC17A1, SEC13, SERPINB5, RAB5B, FGF2, FUBP1, PLAU, CASP3, NUP88, CAD, CLDN4, BUB1, MIF, CYP1B1, GSTM3, APBA1, TRMO, TOP2A, CYP2C8, IL6, CCT7, GBP1, CDK5RAP3, IL13, RPL30, SOX17, TIA1, ST14, BAX, GSN, HSP90B1, IL12A, ARID4A, DDIT3, TRAF4, KRT8, TGFA, CFTR, BRPF3, E2F1, BRCA1, PAX2, IL1A, PAK5, BIRC5, ERBB3, GRPR, EWSR1, BCL2, BHLHE40, ZNF658, AKTIP, TGFB2, RPS19, PRIM1, KLHL12, OCLN, CKAP2, LGALS4, ENO2, IL1RN, FPR1, PLK2, ID2, TNFSF14, PLAUR, RAC1, TUBB, PYCR1, EIF2B1, IRF7, PHB1, WSB1, TPMT, TXNRD1, MADCAM1, SLC66A2, SMAD4, YBX1, GAS6, CXCL10, AHCYL1, HOXC11, CRP, NCOR2, TSPAN8, OLFM4, TAF12, GSTP1, JAM2, AGR2, MAPK10, CBX3, MX2, CEACAM6, TF, RP9, BCL3, ACTG1, BNIP3, CXCR5, MTHFR, ARVCF, RPL8, EPHA3, S100A6, CYP4B1, MAN2C1, SERPINE1, PLK1, HNRNPA1, CYP3A5, L1CAM, MXD1, CSF2RB, MRPL3, HLA-DMB, ITFG1, AKT1, YEATS2, MMP1, SOCS1, CYP3A7, BRAF, WDR1, HMGB1, CEACAM1, LTA, RPS5, SREBF1, CTRB1, HSPA8, IFIT2, ID3, CS, RASSF1, AMY2B, RRAGC, NUPR1, ENO1, POLR2C, RUSF1, MPHOSPH10, UXS1, SMAD3, MTA2, SEPHS1, CMC1, UNC93B1, ZG16, INS, HSBP1, PAK1, TRIM21, CUL2, HMGB2, IL6R, ISOC2, VCAM1, JUN, FRAT1, S1PR1, MET, GSS, MTOR, TM4SF4, TIMP1, CKB, RPS3, FGF1, KLF4, FASTK, TP73, RCC1, IL2RB, RPL29, DHRS2, SLC35A2, CYP11A1, NFKB1, URM1, CD72, VEGFC, RPN2, CLDN3, MUC3A, GRN, NUB1, MMP14, IFNG, HNRNPF, IL10, SORBS3, INPP5D, RPL18, CDC5L, BCL2A1, HNRNPR, CD81, TP63, RB1, NEUROD6, MALL, WHR1, ALDH9A1, BPI, ZBTB17, ICAM1, SOS2, PTK2, RPL18A, ACTB, MUC5B, CD27, MMP11, MAP1LC3B, TMOD3, CAV2, MMP3, KRT4, CDC20, ID1, SOD1, FLNA, PABPC1, CKS2, AKT3, PAPOLA, ENC1, IL2, IFI6, SSTR4, KLK3, EDNRB, BGN, RPL27A, LYZ, CLDN16, MYD88, HSPA2, CDKN2A, TCEA1, S100A8, PRNP, LMAN2, HSD17B8, ATP5MC2, PNISR, RXRA, EP300, TG, CDKN2B, RPL7, CDC25B, GRIN2C, CFLAR, NOS2, SLC16A6, MYH11, EPHB3, SNX3, BID, POU5F1, DAB2, POU2F1, COL15A1, PRDX2, FCER1A, FN1, ZNF593, MLH1, CCL11, LCP1, IGF2, CCNB1, HMMR, CCNA2, SYK, SERPINE2, SF3B4, ARHGAP1, DKK1, ECHS1, CLU, IRF2, DKK3, VIM, CDKN1A, IMPDH1, IFNA13, MMP7, ISOC1, PRKCG, MED27, MAGED2, AURKB, CLDN1, SLK, FOS, TMEM54, C2, FANCC, MARK4, TNFSF13, RPL10A, NR4A1, GNPDA1, IL4, CENPF, RRM2, SEC16A, NME2, RWDD2A, SPARC, AOX1, HSPA1B, GAPDH, DDX17, BCAS1, TSPAN16, MAD2L1, IL2RG, C2CD4B, ACTN1, IGF1, TM9SF2, TGFB1, AP4B1, DYNC1I2, HPRT1

Column: oncotarget-08-11963-s003.xlsx-Suppl-Tab3-Supplementary_Tab_2_The_secretome_profile_of_pancreatic_cancer_cell_lines_as_compared_to_normal_fibroblasts
Caption: 16 pancreatic cancer cell lines and non-cancerous fibroblast cells yielded 112 differentially abundant proteins (**Supplementary Table 2**)
Genes (108): SSTR4, LY6K, SERPINB5, PRDX2, GPM6B, EIF3B, MTOR, MME, HNRNPC, RPSA, FABP1, POU2F1, RPL8, AOX1, YEATS2, ZBTB17, NCOR2, TCEA1, VIL1, NUPR1, RPN2, KPNA2, TMED2, MUC3A, NUSAP1, TPT1, MAPK3, ARL6IP5, SELL, CTTN, BRPF3, DAB2, CASP10, TJP2, KRT4, TIE1, GAS1, UBC, EPHB3, FCER1A, TNPO3, S100A8, TNFSF14, HSPA1L, VCAM1, PNISR, RANBP2, ALB, DCN, SLC16A6, ATP6AP1, TGFB1, ID1, CNN2, TRAPPC11, SLC66A2, SEC16A, FPR1, EIF2AK4, MMP2, GJA1, FOS, AKR1C3, PKM, IFIT2, TOP2A, BGN, SPP1, BCL2A1, EEF1B2, MCM5, NUCLEOLIN, CEACAM1, MADCAM1, SELE, IL1A, LAMTOR1, DDIT3, NECTIN1, CXCL8, ENO1, SPINT2, FGF1, FN1, CAV2, TGFBR2, IMPDH2, ARVCF, CDKN1C, IL2, MLH1, CHL1, ATP6V1F, ZNF593, EIF3I, SLC19A1, APC, TIA1, RPS2, RPS19, FASTK, GRPR, IL10, PAX2, IGFBP2, DDX17, HSP90B1, KLF4

Column: oncotarget-08-11963-s003.xlsx-Suppl-Tab3-Unnamed_5
Caption: 16 pancreatic cancer cell lines and non-cancerous fibroblast cells yielded 112 differentially abundant proteins (**Supplementary Table 2**)
Genes (109): FCER1A, SEC16A, PKM, PNISR, DAB2, VCAM1, APC, TIA1, POU2F1, S100A8, ATP6V1F, IL10, CTTN, EIF3I, IFIT2, VIL1, EEF1B2, SLC66A2, NECTIN1, GPM6B, HSPA1B, RPS19, ARVCF, EIF2AK4, SELE, PRDX2, RPN2, TPT1, ENO1, TMED2, HNRNPC, LAMTOR1, GRPR, SELL, BCL2A1, TGFBR2, MLH1, NUSAP1, CASP10, GAS1, HSP90B1, GJA1, AOX1, TNFSF14, NCOR2, DCN, LY6K, MTOR, MUC3A, CNN2, CAV2, CHL1, MAPK3, RPSA, ATP6AP1, EPHB3, EIF3B, IGFBP2, TGFB1, RPS2, ALB, MME, SLC16A6, IL2, DDX17, SLC19A1, ID1, AKR1C3, IL1A, RANBP2, IMPDH2, BRPF3, NUCLEOLIN, CXCL8, MCM5, SPP1, SSTR4, RPL8, HSPA1L, ARL6IP5, TNPO3, UBC, YEATS2, ZNF593, CEACAM1, ZBTB17, TOP2A, PAX2, SERPINB5, FGF1, KRT4, FPR1, FASTK, KPNA2, FABP1, FN1, BGN, SPINT2, NUPR1, TJP2, DDIT3, FOS, MMP2, TRAPPC11, KLF4, CDKN1C, MADCAM1, TCEA1, TIE1

Column: oncotarget-08-11963-s007.xlsx-Sheet0-Supplementary_Tab_6_The_serum_proteome_profile_of_PDAC_patients_test_set_as_compared_to_healthy_controls
Caption: differentially abundant in serum of PDAC patients and healthy donors (Supplementary Tables 5 and **6**)
Genes (469): TMPO, RHOA, CDKN3, RBM3, MUC1, IRS2, ENC1, ITGAM, RPL29, CD55, OVGP1, IL32, TM4SF4, IL6, APH1A, HSBP1, PRIM1, ZNF124, MYC, PSMD4, ODC1, ITGAE, CKAP2, CEACAM6, ARHGAP1, BCL2L1, KPNB1, SEMA7A, CD5, GJA4, ACTN1, PPP1R12B, CDC25C, HNRNPF, CD27, FLNA, IFNG, CNN2, TP53, NCOR2, CXCL9, MYCN, CD47, CD81, IL3RA, S100A4, ISOC1, VDR, CDKN2A, THBS1, ZBTB17, ATM, ITGA1, TG, DKK2, FASN, TDP2, CLIC1, NFKB2, AFDN, RPS3, TCEA1, CDKN1A, LIFR, CYP2C8, FAS, BRCA1, FLOT1, BCL2, IMPDH1, BCAS1, NCAM1, SREBF1, RPLP0, KLRG1, TJP2, HSPA1L, RHOC, S1PR1, HERPUD1, RPS19, EPHB4, RPSA, GEM, CDK1, MAP1LC3B, PTPN14, CYP4B1, HMGB2, NUP88, SP1, CD2, KPNA2, MLPH, TRIP13, TCF25, CD8A, AQP1, HMGA1, SPINT2, CDC25B, SCGB2A1, PTGS1, ISOC2, CMC1, CSTB, PTK6, TAF12, IFIT2, CENPF, CKS2, S100A2, LGALS4, NUCLEOLIN, MYD88, TPMT, CASP8, CCL5, SYK, MSN, PTMS, RPL10A, SMARCA4, THOC1, CTNNB1, THBS2, RPS2, CCNA2, CSTA, EDNRA, PDCD2, IMPDH2, PCGF2, ITGB3, MPZL2, FOLR1, SERPINA1, HSH2D, GATA4, OCLN, ICAM1, FLT1, SHD, HLA-DPB1, PPP2R5D, DNAH17, TACSTD2, MET, MMP2, CD6, NME2, NUSAP1, UNC93B1, EIF3I, CD99, MUC2, IFI27, PRELID3B, MAPK12, ACTG1, RPS5, MBD1, SPP1, CD80, DDAH2, ID3, FN1, IGFBP4, ERBB2, URM1, DKK3, DHRS2, NUB1, ERBB3, CSF2RB, PTPN1, TGM2, PDLIM1, TSPAN16, PAPOLA, INPP5D, KRT17, IFITM2, NEDD4, UBE2L6, PIGK, LUM, ETS2, NTF4, HMGB1, BSG, SSTR4, S100A9, CASP3, KIF23, MPHOSPH10, VIM, PRNP, KRT4, CFLAR, TP63, EDN1, SPN, HMCES, TEK, TNFSF13, UCHL5, IL2RB, ABCG2, CKB, SOX17, CD9, BCL2L2, GSS, CD177, CLDN16, ITGB4, RFC3, ITGA5, SLC16A6, BRPF3, YWHAB, CD14, MTA1, PTPN22, UBE2T, PI3, EIF2AK4, CXCL8, HOXC11, TM9SF2, IGFBP1, MOXD1, MAPK8, GRB10, ENG, HLA-DMB, CDC20, UBE2E3, RPL3, HLA-A, UBE2A, ITGA2B, TNF, RAD17, CSF2RA, JUN, ITGAL, RAC1, CA8, UBE2E2, RARB, GSTM2, KLK3, GNAS, IGF2R, KRT6B, GSN, SMAD3, ZNF593, EPHB3, XPO1, ANPEP, ITGB2, AOX1, HNF1A, MPST, HSF1, PMAIP1, VCAM1, SRSF11, GGT7, CDC42, CUL2, AKT3, TFRC, DKK1, CHKA, IL10, PIM1, DCN, PRDX2, C2CD4B, CEACAM5, NOS2, PDIA6, TMED2, CCN2, RIN1, YWHAE, GJB1, IGF2BP3, FGF1, GRPR, UBE2D4, TNFSF14, BLOC1S5, SLC29A1, BGN, UBE2D3, TAT, CAT, EIF2S1, PTGS2, CCDC88A, TSPAN1, TIAL1, CDC34, ADGRE5, BAX, DLX4, FRAT1, SLC37A4, KRT15, CCR7, PTPN6, CD44, SGCA, IL18, GNAI3, CD72, LAT2, GJB2, MDH1, RPL6, MMP1, SELL, PTEN, PIR, ST6GALNAC6, POU2F2, PTPRS, TNFRSF8, SLC35A2, MMP11, CASP10, NRAS, MYBL2, ACTN2, BPI, ID1, FSCN3, TNFRSF10B, AQP6, CDH1, RHBDF1, ICAM2, MS4A1, TMEM54, CCNG1, RAD52, MMP13, SFRP1, CTTN, VEGFA, KRT8, CD53, CYP1B1, CD70, C1QC, CD63, SYNGR2, TNS3, GSTM1, DLG1, CD4, BATF2, AKTIP, PTK2, PGF, PTP4A2, IGF1, ARHGAP6, CHST4, CDKN2B, MME, ZNF345, KDM5A, APBA1, CHGA, BDNF, NME1, GSTM4, IDO1, CLDN7, CTSD, HNRNPR, PRORP, IL2RA, PTPRC, TRAPPC11, BNIP3, ICAM3, N4BP2L1, FGF2, TNFRSF10C, BUB1, CAV1, PLAUR, CHP2, GAS6, SH2D2A, MAD2L1, IL2, MMP3, ENO1, RPL7, MS4A2, WHR1, ATP6V1F, TIA1, PGAM5, FGF7, KRAS, FASTK, CDH13, MALL, CAV2, ANXA1, SF3B3, TTR, CCN1, CR2, IGFBP5, ZBTB22, PTPRCAP, CCL11, PCNA, TNFAIP6, TAX1BP3, CD33, CD59, UBE2W, DDIT3, CD22, RAB1A, CD7, CYP11A1, IGF2BP2, GPX4, GMNN, DHX40, CYCS, HOXA13, SLC16A3, ITGA4, PAK5, MAPK10, CASR, YEATS2, FAF1, SORL1, GP1BA, SPARC, RP9, L1CAM, TXNRD1, CBX3, MXD4, EIF3B, ACTB, MAPK14, POU5F1, S100A8, CTPS1, UBE2E1, RRM2, CD58, GAS1
